Paper: PMC7864870
Source: Rummagene, which extracts columns of genes from supplementary tables. Genes are given as human symbols even where the study used another organism, and not in the table's order.

Column: v1.xml-Table_1-Injury_level
Genes (5): C6, C5, C4A, C7, SLC25A5
